Source: Rummagene, which extracts columns of genes from supplementary tables. Genes are given as human symbols even where the study used another organism, and not in the table's order.

Genes (28): F2, P2RY1, GP6, F2R, PLA2G7, VAV3, ADRA2A, GP1BA, ALOX12, P2RY12, MTHFR, ALOX15, APOE, F13A1, ALOX15B, THBS1, ITGB3, PTGS2, ACE, SERPINE1, F5, PEAR1, FGB, ITGA2, PTGS1, PON1, APOB, TBXA2R
Column: 10-1055-s-0042-1758445.nxml--Author_year
Caption: highlighted in a separate table the genetic variants with relevant results for AR ( **Table 2**)  Genetic variants with relevant results for aspirin resistancePON1P2RY1ABCB1TBXA2RPLA2G7ITGB3GP1BAHO1PTGS2ALOX5APPTGS1ALOX12

Genes (13): GNB3, TBXA2R, F5, NPPA, CYP2C19, ITGA2, ALOX5AP, ITGB3, PTGS2, ALOX12, PTGS1, GP1BA, ABCB1
Column: 10-1055-s-0042-1758445.nxml--Gene

Genes (11): PTGS2, PON1, TBXA2R, GP1BA, ITGB3, PLA2G7, ABCB1, ALOX5AP, P2RY1, ALOX12, PTGS1
Column: 10-1055-s-0042-1758445.nxml--Biomarker_Pharmacogene

Paper: PMC10014202
